Paper: PMC11535759
Gene lists read by software from the paper's tables and supplementary files (Rummagene). Names were converted to human gene symbols, whatever the organism studied; row order is not kept.

Column: main.nxml-Table_4-Gene
Genes (36): VANGL2, PTPN11, CSPP1, COL2A1, FANCA, PLEC, CDH1, PKLR, TSC2, GPX4, DYRK1A, PBX1, RIT1, P3H1, CYP21A2, RAPSN, CLCN5, PLD1, FGFR3, G6PD, DYNC2H1, FRAS1, RAB11B, CHD7, RPL11, ANKRD11, PDHA1, OCRL, LBR, BUB1B, MYH11, CC2D2A, ENPP1, DHCR7, TMEM67, COL1A2
